Paper: PMC12116499
Gene lists read by software from the paper's tables and supplementary files (Rummagene). Names were converted to human gene symbols, whatever the organism studied; row order is not kept.

Column: Data_Sheet_1.DOCX-0-Gene_Symbol
Genes (23): ACOX3, ADH6, ADIPOQ, BRCA1, COL1A1, COL1A2, CREB5, CYP4A22, EIF4EBP1, FABP3, FGF10, FGF9, GNGT2, GPX1, GSTA1, GSTM3, GSTT2, LPAR3, PIK3AP1, PLIN1, PPP2R2C, THBS2, TNXB
